Paper: PMC7934226
Gene lists read by software from the paper's tables and supplementary files (Rummagene). Names were converted to human gene symbols, whatever the organism studied; row order is not kept.

Column: or-45-04-7998.nxml--Genes
Caption: and used for further analysis. All common DEGs are listed in Tables II and **III**  List of the commonly downregulated differentially expressed genes after Bcl2l10-knockdownGeneACER2ACSL5ADAMTS3APPBP2ARL6IP5ARL6IP6ATE1ATP6AP2ATP6V1DBRWD1C1orf35C21orf91CASD1CCDC138CCDC186CD164CD99CDKN2CCLIC4CTSSEIF4G2EIF5A2ELOVL4ENOPH1FAM49BFBN2FBXO3FERMT2FRS2FZD1GLI3HCFC2HIPK3HPRT1IDH1IDI1IDI2-AS1IL32IL6STKLHL11LCLAT1LEPROTLIN7CLRRC8BMAGT1MAPK8MASTLMBNL3MED20MIEF2MXI1NAA30NUDT15OSGIN2PAICSPAQR3PCMTD1PEG10PLGLB2PON2RAB6BRCBTB2RGMBRHOASDHDSERINC3SERTAD2SESN1SFT2D3SLC23A2SLC25A18SLC2A4RGSLC44A1SLC9A6SMN1SMN2SNORD116-20SNORD97SP4SWAP70TIMMDC1TMED5TMEM181TP53INP1TRIM14TSC22D3UBA3UTRNVAMP3WRBYIPF6ZBED6
Genes (24): ACER2, ACSL5, ATP6V1D, ENOPH1, FOXP4, GAPDH, HABP4, HPRT1, IDH1, IDI1, LCLAT1, MED11, PAICS, POLR2D, SDHD, SETD7, TPM4, VOPP1, ZNF267, ZNF415, ZNF721, ZNF765, ZNF845, ZSCAN29

Column: or-45-04-7998.nxml--Unnamed_0
Genes (89): ACER2, ACSL5, ADAMTS3, APPBP2, ARL6IP5, ARL6IP6, ATE1, ATP6AP2, ATP6V1D, BRWD1, C1orf35, C21orf91, CASD1, CCDC138, CCDC186, CD164, CD99, CDKN2C, CLIC4, CTSS, CYRIB, EIF4G2, EIF5A2, ELOVL4, ENOPH1, FBN2, FBXO3, FERMT2, FRS2, FZD1, GET1, GLI3, HCFC2, HIPK3, HPRT1, IDH1, IDI1, IL32, IL6ST, KLHL11, LCLAT1, LEPROT, LIN7C, LRRC8B, MAGT1, MAPK8, MASTL, MBNL3, MED20, MIEF2, MXI1, NAA30, NUDT15, OSGIN2, PAICS, PAQR3, PCMTD1, PEG10, PLGLB2, PON2, RAB6B, RCBTB2, RGMB, RHOA, SDHD, SERINC3, SERTAD2, SESN1, SFT2D3, SLC23A2, SLC25A18, SLC2A4RG, SLC44A1, SLC9A6, SMN1, SMN2, SP4, SWAP70, TIMMDC1, TMED5, TMEM181, TP53INP1, TRIM14, TSC22D3, UBA3, UTRN, VAMP3, YIPF6, ZBED6
